Paper: PMC7278770
Gene lists read by software from the paper's tables and supplementary files (Rummagene). Names were converted to human gene symbols, whatever the organism studied; row order is not kept.

Column: antioxidants-09-00419.nxml--Run
Caption: levels of variables for the experimental runs and their measured responses are presented in **Table 2**  Experimental runs, variables levels, and responses observed of PIC-E prepared based on a Box–Behnken designPIC Concentration (%w/w)F1F2F3F4F5F6F7F8F9F10F11F12F13F14F15F16F17
Genes (10): ATP5PF, F10, F11, F12, F2, F3, F5, F7, F8, F9
